Paper: PMC12347494
Source: Rummagene, which extracts columns of genes from supplementary tables. Genes are given as human symbols even where the study used another organism, and not in the table's order.

Column: ijms-26-07307.nxml-Table_1-Gene_KO
Genes (14): CYLD, DCLRE1A, MLH1, MSH2, MSH6, PARP1, PMS1, PMS2, POLB, POLE3, POLE4, PRKDC, REV1, TP53
